Gene lists read by software from the paper's tables and supplementary files (Rummagene). Names were converted to human gene symbols, whatever the organism studied; row order is not kept.

Genes (151): ABCA1, ABCB7, ABCC8, ACACA, ACADVL, ACAT1, ADA, ADIPOQ, AGPAT2, AKT1, ALB, ALDOA, ALPL, AMT, AOX1, APOA1, APOA5, APOB, APOC2, APOC3, APOE, AR, ARG1, ARSA, ATM, CCL2, CD36, CD40, CDH13, CKM, COL1A1, COL3A1, COMT, COX10, COX4I1, COX5A, CPT1A, CPT2, CREBBP, CSNK2A1, CXCL8, CYBB, CYP19A1, CYP1B1, CYP2R1, DGAT1, DLD, DSP, ECHS1, ENPP1, EP300, ESR1, FAS, G6PC1, GAPDH, GC, GCK, GGT1, GH1, GHRL, GJA1, GMPPB, GPT, GPX1, GYS1, GYS2, HMOX1, HNF4A, HSD11B1, IGF1, IGF1R, IKBKB, IL1B, IL6, INS, INSR, IRS1, JAK2, KCNJ11, KNG1, LDHA, LDLR, LEP, LEPR, LHCGR, LIPA, LIPC, LIPE, LPIN1, LPL, MAPK1, MAT2A, MMP9, MT-CO2, MTHFR, MTOR, NAGLU, NAMPT, NDUFAF3, NDUFS4, NFKB1, NFKBIA, NOS3, NR3C1, OCA2, PCK1, PCK2, PFKM, PIK3CA, PIK3CD, PIK3R1, PKM, PLCG2, PNLIP, PNPLA2, POMC, PON1, PPARA, PPARG, PPARGC1A, PRKAB1, PRL, PTEN, PTS, PYY, RBP4, RETN, SELE, SERPINA6, SIRT1, SLC25A20, SLC2A1, SLC2A2, STAR, STAT3, STK11, TCTN2, TLR4, TNF, TNFSF11, TP53, TPI1, TSC2, TSHB, TTR, TXNRD2, UCP2, UGT1A1, VDR, VLDLR, XDH
Column: 12964_2025_2359_MOESM1_ESM.docx-0-Gene_Symbol

Genes (11): BMP2, CRP, CTNNB1, CXCR4, FTO, IL2RA, NLRP3, NOD2, RUNX1, TNFRSF11B, WFS1
Column: 12964_2025_2359_MOESM1_ESM.docx-1-Gene_Symbol

Genes (24): ABCG5, ACE, ANGPT1, CASP3, CETP, CRH, FBN1, FLCN, IL18, JAK3, LAMP2, LCAT, MC4R, MIPEP, MMP13, MTTP, SCARB2, SDR9C7, SERPINF1, SGCB, SLC17A5, TGFB1, TNNI3, VWF
Column: 12964_2025_2359_MOESM1_ESM.docx-2-Gene_Symbol

Genes (75): ABCA1, ACACA, ADIPOQ, AKT1, ALB, APOA1, APOB, APOC3, APOE, AR, ARG1, ATM, CCL2, CD36, CD40, CPT1A, CREBBP, CXCL8, CYBB, CYP19A1, DGAT1, EP300, ESR1, G6PC1, GAPDH, GCK, GHRL, GPT, HMOX1, HNF4A, IGF1, IGF1R, IKBKB, IL1B, IL6, INS, INSR, IRS1, JAK2, LDHA, LEP, LEPR, LIPE, LPL, MAPK1, MMP9, MTOR, NAMPT, NFKB1, NFKBIA, NOS3, NR3C1, PCK1, PCK2, PIK3R1, PKM, PNPLA2, POMC, PPARA, PPARG, PPARGC1A, PRL, PTEN, RETN, SELE, SIRT1, SLC2A1, SLC2A2, STAT3, STK11, TLR4, TNF, TNFSF11, TP53, UCP2
Column: 12964_2025_2359_MOESM1_ESM.docx-3-Node

Genes (75): ABCB7, ABCC8, ACADVL, ACAT1, ADA, AGPAT2, ALDOA, ALPL, AMT, AOX1, APOA5, APOC2, ARSA, CDH13, CKM, COL1A1, COL3A1, COMT, COX10, COX4I1, COX5A, CPT2, CSNK2A1, CTCFL, CYP1B1, CYP27B1, CYP2R1, DLD, DSP, ECHS1, ENPP1, FAS, GC, GGT1, GH1, GJA1, GMPPB, GYS1, GYS2, HSD11B1, KCNJ11, KNG1, LDLR, LHCGR, LIPA, LIPC, LPIN1, MAT2A, MT-CO2, MTHFR, NAGLU, NDUFAF3, NDUFS4, OCA2, PFKM, PIK3CA, PIK3CD, PLCG2, PNLIP, PON1, PRKAB1, PTS, PYY, RBP4, SERPINA6, SLC25A20, STAR, TPI1, TSC2, TSHB, TTR, TXNRD2, UGT1A1, VLDLR, XDH
Column: 12964_2025_2359_MOESM1_ESM.docx-3-Node_1

Genes (8): BGLAP, CRP, CTNNB1, CXCL10, CXCR4, FOXP3, IL2RA, IL6
Column: 12964_2025_2359_MOESM1_ESM.docx-5-Node

Genes (8): BMP2, DEFB4B, FTO, NLRP3, NOD2, RUNX1, TNFRSF11B, WFS1
Column: 12964_2025_2359_MOESM1_ESM.docx-5-Node_1

Genes (12): ACE, APOA1, APOE, CASP3, CETP, CRP, IL18, LCAT, SCARB2, TGFB1, TIMP1, VWF
Column: 12964_2025_2359_MOESM1_ESM.docx-7-Node

Genes (12): ABCG5, ANGPT1, CRH, FBN1, JAK3, LAMP2, MC4R, MMP13, MTTP, NPC1L1, SERPINF1, TNNI3
Column: 12964_2025_2359_MOESM1_ESM.docx-7-Node_1

Genes (198): AARS1, ABCA1, ABCA4, ABCB1, ACE, ADA, ADAM17, AGL, ALB, APOE, APP, AR, ARPC1B, ASPA, ATG16L1, ATP7A, ATP7B, BCKDHA, BCKDHB, BDNF, BSCL2, CARD8, CASP8, CBS, CCL2, CD40, CD40LG, CEP290, CFTR, CLCN1, COL1A1, COL1A2, CRP, CTLA4, CTNNB1, CXCL8, CYBA, CYBB, CYP27A1, DBT, DNM2, DYNC1H1, EGFR, EGR2, ELANE, ELP1, ENG, F2, F8, FAS, FIG4, FLNA, FOXP3, G6PC1, GAA, GALC, GATA3, GBA1, GBE1, GDAP1, GDNF, GFAP, GJB1, GLA, GNE, GUCY2D, GYS1, HBB, HEXA, HEXB, HLA-B, HLA-DQB1, HLA-DRB1, HMOX1, HSPB1, IAH1, ICAM1, IFIH1, IFNAR2-IL10RB, IFNG, IGHMBP2, IKBKB, IKBKG, IL10, IL10RA, IL10RB, IL13, IL17A, IL18, IL19, IL1A, IL1B, IL1RN, IL2, IL21, IL21R, IL23R, IL2RA, IL37, IL4, IL6, INF2, INS, IRF5, IRGM, ITCH, KIF1B, LAMP2, LIPA, LITAF, LMNA, LRP5, LRRK2, LRSAM1, MAPT, MARS1, MED25, MEFV, MFN2, MMP1, MMP9, MPO, MPZ, MTHFR, MTMR2, MVK, MYO5B, NAGLU, NCF2, NCF4, NDRG1, NEFL, NFAT5, NFKB1, NFKBIA, NLRP12, NLRP3, NOD2, NOS3, NOTCH1, NPC1, NPC2, PARK7, PDGFRA, PFKM, PIK3CA, PIK3CD, PINK1, PKD1, PKD2, PKHD1, PLA2G6, PMP22, POLG, PPARG, PRF1, PRKN, PRNP, PSAP, PSEN1, PSEN2, PTEN, PTGS2, PTPN22, PYGM, RET, RIPK1, RPL36A-HNRNPH2, RYR1, SH2D1A, SH3TC2, SLC17A5, SLC37A4, SMPD1, SNCA, SOD1, SQSTM1, STAT1, STAT3, STXBP2, SYNJ1, TERT, TGFB1, TGFBR2, TLR2, TLR3, TLR4, TNF, TNFAIP3, TNFRSF11B, TNFRSF1A, TP53, TRPV4, TTC7A, TTR, VCP, VWF, XIAP
Column: 12964_2025_2359_MOESM1_ESM.docx-9-Gene_Symbol

Paper: PMC12297855
